Gene lists read by software from the paper's tables and supplementary files (Rummagene). Names were converted to human gene symbols, whatever the organism studied; row order is not kept.

Genes (38): PRDX2, PPP1R1A, PEBP1, DNAJC8, CRABP1, TPM3, STMN1, SKP1, MIF, MTPN, UBE2N, LGALS1, RANBP1, PPIA, CFL1, TBCA, EIF1AX, EIF5A, TPM2, PARK7, SOD1, PRDX6, EEF1A1, TXN, PRDX1, EIF6, TPT1, SF3A3, ACTG1, PRPF31, RPS17, TPI1, RPS12, FABP5, SET, PFN1, CSTB, NME1
Column: cddis2013463a.nxml--Gene_name
Caption: by Mascot algorithm among human proteins in the Swiss-Prot database (see full list in **Table 1**)  The list of caspase-2-affected proteins identified by 2D-DIGE proteomics approach in cytosolic fraction of HCT116SOD1FABP5TXNPPIAPRPF31SF3A3ACTG1EIF6TPM3STMN1CFL1TBCAMTPNTPM2PFN1PRDX1PRDX2PRDX6PARK7EIF5AEEF1A1EIF1AXRPS12RPS17SKP1LGALS1MIFDNAJC8RANBP1PPP1R1APEBP1CSTBTPT1NME1TPI1CRABP1UBE2NSET

Paper: PMC3877538
